Paper: PMC11300232
Gene lists read by software from the paper's tables and supplementary files (Rummagene). Names were converted to human gene symbols, whatever the organism studied; row order is not kept.

Column: fcell-12-1414935.nxml-TABLE_2-Channel
Genes (9): TRPM4 NYX TRPM2 TRPM6 TRPM8 TRPM1 TRPM7 LRIT3 TRPM3

Column: fcell-12-1414935.nxml-TABLE_3-Channel
Genes (7): TRPV1 TRPV6 VAMP1 TRPV5 TRPV4 TRPV2 TRPV3
